Gene lists read by software from the paper's tables and supplementary files (Rummagene). Names were converted to human gene symbols, whatever the organism studied; row order is not kept.

Genes (111): USF2, FOSL1, MBD4, IKZF1, MXI1, ATF3, FOS, FOXM1, MAFF, SPI1, ZNF143, RBBP5, HNF4A, SIRT6, SP1, HNF4G, MEF2A, ZBTB33, TRIM28, STAT3, BHLHE40, TFAP2A, SMARCA4, HDAC1, TBP, SIX5, TAL1, SUPT20H, E2F4, ARID3A, NR3C1, NFIC, TCF12, PAX5, JUND, RAD21, CBX3, JUNB, NANOG, MYBL2, FOXP2, SMC3, IRF4, NR2F2, RUNX3, POLR2A, TEAD4, CTCF, HDAC2, RCOR1, PML, FOXA2, TCF7L2, E2F1, ELF1, HDAC6, WRNIP1, IRF1, FOXA1, FOSL2, MAFK, GABPA, BCL11A, NFYB, SP4, REST, STAT1, JUN, MAX, CHD2, HMGN3, ATF2, SIN3A, CHD1, TFAP2C, RFX5, STAT2, YY1, BRF2, TAF1, ZNF274, POU5F1, TCF3, POU2F2, ZNF217, SETDB1, PHF8, EBF1, UBTF, GATA1, BACH1, BCL3, ELK4, RELA, ATF1, SRF, EP300, ESR1, CCNT2, BATF, MYC, GATA3, TAF7, GATA2, CTCFL, TBL1XR1, CEBPB, E2F6, USF1, MAZ, MTA3
Column: pone.0213770.s014.xlsx-TFBS-Functional_site_TFBS
Caption: at least one DNA functional element (Fig 6). In our results (Fig 6 and **S12 Table**)  SNVs in HERV elements on human non-coding region overlap to DNA functional elements.(XLSX)  Click here for additional data file

Genes (63): TNN, KLRF1, FLVCR2, SPANXB1, TMTC3, OR4K15, PNMA1, HNRNPL, PPHLN1, MPHOSPH8, COMMD2, ZNF18, ZNF419, CLN5, CAPNS1, PRR21, NXPE4, CNBP, DEFA6, FFAR3, B4GALNT2, SERAC1, HPGDS, PRRG1, WDR11, NCR3LG1, KIR2DL1, IGSF5, ZNF676, COX7A1, CYP17A1, EIF2AK2, ABCC2, OR6B2, ZNF700, IFIT5, ERV3-1, ANAPC7, CNST, AKR7A3, RPUSD3, DEFA4, SPINK8, SLC18A1, OR6B3, ENSA, ZCCHC13, TOPAZ1, PWWP2A, ECH1, LRP2, HHLA1, RPTOR, DEPTOR, ACOT11, APOBEC3F, GRID1, ERVFRD-1, CD300LD, HRG, GTF3C5, RIT2, ZNF99
Column: pone.0213770.s008.xlsx-Sheet1-Gene_name
Caption: Whereas, in human protein non-coding region, 59,205,289 SNV sites with somatic SNVs were identified (**S6**)  Somatic nsSNVs in HERV elements on human protein coding region.(XLSX)  Click here for additional data file

Genes (654): MPHOSPH8, LIPA, DET1, ZNF169, DNAH9, SUB1, SCN8A, ABHD12B, OSBPL10, MIMS1, FAM107A, KLRG2, SEC14L1, PCDH11Y, SDHA, GLYATL3, DNAI7, NUP210L, CDH18, PLA2G2C, TYW3, CYP1B1, ZNF90, ZNF626, ZFYVE9, DEFB128, LRP1B, OLA1, NUDCD1, ZNF621, PYHIN1, ANKRD30BL, TMC7, SYNE1, IHO1, CHIC1, KIR2DL4, BCL7C, PSMA1, RAB33B, SLC2A5, CTNNA2, GAGE10, RHCG, LIPI, ZNF827, ZNF138, ZNF689, GOLPH3L, KLKB1, GSK3B, GAGE2E, DCTN6, RTN1, THSD7A, HPGDS, GRM5, ACOT11, PRKG1, LEPR, LTBP1, ZNF578, RFTN2, INVS, ADD2, ALDH1L1, MED4, UBA52, MBD5, ANGPT4, BMPR2, NDUFV3, CERS3, COL6A5, RAPGEF6, RGL1, SENP1, ART1, SAMD3, FBXO17, ARL8B, RPSA2, FIRRM, KLRF1, FAM135A, GPR42, DTWD2, TPP2, RPL39L, OR6F1, SPANXN4, TBX18, TMEM181, PGCKA1, ENSA, DLG2, ANKUB1, RIMKLB, ANAPC7, GLIPR1L1, AKR1B15, KATNBL1, SPANXB1, LRRK1, OR52A1, PLA2G4A, ART3, CHIC2, AKR1C3, ATG10, UNC79, IL32, TAS1R1, GSTM5, CXCL17, CTNNA3, NRCAM, RNASE4, ATL1, SLC9A9, TTLL3, EPYC, RERGL, SULT1E1, KCNJ15, ABCC2, MSTO1, PRKACB, LUZP2, THOC3, PON1, PCDH15, DNAL1, C3orf70, AKR7A3, SP4, CNST, NUDT8, OC90, OR8S1, GALNTL6, UGT2B11, SARS2, ZNF813, CAPS2, ROBO2, TMEM42, LEPROTL1, ZNF350, SPATA6, CUBN, CCSER1, DAPL1, CYP7B1, COLEC12, GSAP, ARHGAP26, FBXO40, PLD5, CEP85L, MPP2, GP6, SEC23B, SYT14, EYS, ZNF417, SPART, KYAT1, CYP17A1, IL22RA2, C4orf51, CADPS2, TTBK2, DEPTOR, FPR3, RHOBTB3, C12orf75, GTF3C5, CYP11A1, PKHD1, MID2, AP3B2, CLEC12A, SLC22A14, COMMD2, ZNF480, ZNF66, METTL9, YPEL3, MROH7, PLA2G5, IGSF23, SLFN12L, ZHX2, ADGRB3, TMEM131, SPACA3, CFAP44, MEI4, TMTC3, FXYD2, RGS6, COL4A5, ACOT13, MCMBP, HTR2C, SGPP2, LRRC59, RIT2, AXDND1, HNRNPL, XRRA1, ZNF420, GM2A, KIR2DL1, METAP1, HSFY1, OR4K15, ZNF91, MBOAT2, TMEM232, PMM2, CYP2C19, ABCA12, TCAIM, ELP4, PYGL, MRPS7, CYP19A1, LRRTM4, IFIT5, MEIG1, WFDC3, ARHGAP42, LAPTM4B, ZNF676, RPTOR, HERC6, TESPA1, NCR3LG1, EPHX2, LNX1, JAKMIP2, VPS54, PLSCR2, STK32A, ZNF18, ZNF250, MBOAT4, ADGRL3, FEZ2, GAGE12C, SUPT3H, DLG1, RAPGEF1, ZFP14, ADAM20, BCAR3, ZNF419, RPS23, ZMAT3, GPR135, CPXM2, CAPNS1, SERAC1, ZNF773, IL1RAPL1, SPANXN2, ADIPOR2, DNAH12, NALCN, ZNF117, UGT2B7, RPUSD3, CSMD1, SLC18A1, SCIN, TENM2, ACSM1, SMIM14, FLVCR2, THEM6, ERI1, ROBO1, SLC16A9, ENTPD4, ABRAXAS1, SLC22A2, C8orf33, CNTN6, PGAP4, FOXP2, MUC19, CYP3A7, ANKS1B, GNGT1, ZNF439, LRP2, APOBEC3G, OPA1, KCNE4, PPFIBP2, ENTPD1, ZNF675, KCNS3, TRIM5, ZNF638, SPANXN3, CLDN11, MIDEAS, ERVH48-1, RAB11B, SEMA3E, ZNF140, RBFA, PWWP2A, MAPK10, CMPK2, ANGPTL4, STXBP4, CCL26, NEGR1, SORL1, C10orf67, UNC13A, GRID1, ZBBX, AKR1C1, CMTM7, SLCO2A1, ERCC6L, CLN5, ZNF615, DEFB107B, GDPD3, HP, TMEFF2, ARHGEF7, REX1BD, MOK, CD300LD, TMEM68, NXPE4, C4B, APOBEC3F, SPATA9, GMPR, STOX1, HEPH, STRN3, PRRG1, SUGCT, ADCK2, ZNF528, ZNF670, EFCAB5, CPA4, SEC23IP, CNTNAP2, SSUH2, CEP83, TAF4B, YY1AP1, C13orf42, HTR7, KCNH8, TENT5D, ATG5, ST6GALNAC5, PAPSS1, IFT88, GAGE12D, DDHD1, LYST, TNFRSF21, ZNF493, STXBP5L, FFAR3, GPAT4, GAGE12J, FBXL13, TAF1, TRMT44, TMEM117, S100Z, GLDN, ANO3, KSR2, SLC22A25, PTH2R, CCDC149, KIF15, CNBP, CALB1, KDM6A, CFAP92, BTBD9, GSR, SPINK8, GGA3, COMMD1, GAGE2D, ZNF678, EDA, DLEC1, GSTM2, BBX, PEX5, FUT3, SCGB3A2, ZNF98, TFPI, ERV3-1, PWWP3B, ZNF561, KLRK1, MAP3K2, DAP, ATG16L1, RALYL, CPAP, IFIT1, ITPR2, CRLF1, TBC1D32, NBEA, RHEX, GALNT11, NTN4, IFT74, IGSF5, PRPF40A, HSDL2, ICOS, FETUB, ATG4A, TMEM160, PCDH11X, TENM4, SLC35F4, MDGA2, PLA2G2F, ATP6V1H, BFSP2, ARMH4, APIP, CFHR2, ANKRD16, KRABD4, GAGE13, CD96, CD48, FGL1, DNAH14, ADCY10, MYO7B, RAI14, NOX4, UBXN8, ANO2, TRDN, DIPK2B, COG5, PLXDC2, SSBP1, NLGN4Y, SBF2, MAP3K13, ZNF433, AGK, CALCB, RANBP17, SUMF1, ZNF761, BBS9, PFKM, PRMT8, EHMT1, AVL9, COX7B2, TRPC6, FAAH2, PPHLN1, TRPC7, PROS1, ZNF589, SLC16A10, PDE10A, SYNJ1, ATF7IP2, ARPC5, TOPAZ1, HIVEP3, INPP5B, EIF2AK2, CLEC2A, TASP1, SLC35D4, ANKRD65, TXNRD2, PDE4D, ESR1, GRID2, EPHA6, IL34, WDPCP, MS4A15, TSPAN7, USP38, TOGARAM1, IP6K2, LSAMP, PTN, PKIB, DMD, HPR, DPH6, ZNF83, RIMS1, TBCK, PEX1, NREP, DIO2, ERBB4, TBC1D8, HMCN1, DEFA6, SPTLC1, LHFPL3, ERVK3-1, DPP10, AAMDC, METTL25, SH3PXD2B, RNGTT, PI4K2B, CNBD1, TXNL4A, CCNB3, GCNT1, ANXA4, ATXN1, AADAC, CHFR, ETFA, NSUN6, AIG1, SLCO1B3, CDH12, TNN, SLC41A2, ZNF816, LGALS7, WDR11, NPAT, BANK1, TBL1Y, TRIM24, CHD6, AK2, GAGE2C, DENND2A, SELENOP, ALG13, C2orf15, ANKRD45, ADTRP, CR1, CAPN12, ABCD3, CCNY, BCL2L14, SMIM13, UBTD1, CLNS1A, LNP1, GPR75-ASB3, ANKRD26, NUBPL, STAM2, B4GALNT2, ACTR3C, SCFD2, GAGE12I, SGCD, ADARB2, C4A, UTY, SELL, ASRGL1, HRG, LRIT3, CACNA2D3, SLC41A3, CCR3, ZNF107, NAALADL2, VPS8, BCKDHB, EPM2A, DAB1, SRGAP1, PSMD1, RIN3, B3GNT7, NOX5, ZPBP, USH2A, DAP3, IL1RAPL2, LYPLA1, MS4A4E, WDR35, AKR7L, TBC1D5, RBAK-RBAKDN, ZCCHC13, VRK2, PIAS2, KRABD5, PRKAR2B, TRIP11, RNF213, ACACA, POU2F1, HRH1, PIEZO2, GPR149, PTPRS, ZNF81, DEPDC1B, IGSF6, DNAH11, XRN1, CPA6, PROKR2, NR1H2, CYP4X1, MACROD2, KYNU, ECH1, CCNG2, DEFA4, ZNF99, RAB27A, PCDHA13, RUNX1T1, GAGE12B, MRPS12, LCMT1, PCCA, ZNF704, ZNF700, SLC44A5
Column: pone.0213770.s009.xlsx-HERV_SNV_CLASS-Info_ICGC
Caption: human protein non-coding region, 59,205,289 SNV sites with somatic SNVs were identified (S6 and **S7**)  Somatic SNVs in HERV elements on human non-coding region.(XLSX)  Click here for additional data file

Paper: PMC6443178
